Paper: PMC4302757
Gene lists read by software from the paper's tables and supplementary files (Rummagene). Names were converted to human gene symbols, whatever the organism studied; row order is not kept.

Column: NIHMS650280-supplement-1.pdf-2-Unnamed_1
Caption: After removing synonymous variants, there was a mean of 17.38±6.27 somatic mutations per tumor (**Supplementary Table 1**)
Genes (5): SDHD, SDHB, NF1, VHL, SDHC
